Gene lists read by software from the paper's tables and supplementary files (Rummagene). Names were converted to human gene symbols, whatever the organism studied; row order is not kept.

Genes (11): AIRE, ATM, BLM, FMR1, FOXL2, GALT, NOG, PMM2, POLG, RECQL4, WRN
Column: dmv036.nxml--Gene
Caption: explanation for POI is represented by such a disorder—premutation for fragile X syndrome (Table **III**)  Candidate genes responsible for Mendelian disorders that manifest POIFMR1FOXL2GALTAIREEIF2BPOLGNOGPMM2HSD17B4HARS2CLPPLARS2C10orf2BLMATMWRNRECQL4

Genes (7): BMP15, DIAPH2, FIGLA, FOXL2, HFM1, NOBOX, NR5A1
Column: supp_dmv036_dmv036supp.docx-1-POF1
Caption: Supplementary Data

Genes (7): BMP15, FIGLA, FOXL2, HFM1, NOBOX, NR5A1, STAG3
Column: supp_dmv036_dmv036supp.docx-1-FMR1
Caption: Supplementary Data

Genes (37): AMH, AMHR2, CDKN1B, CITED2, DMC1, FIGLA, FOXL2, FOXO1, FOXO3, FSHR, FST, GDF9, GPR3, INHA, INHBA, INHBB, KIT, KITLG, LHX8, MSH5, NANOS1, NANOS2, NANOS3, NOBOX, NOG, NR5A1, POLG, POU5F1, PRLR, PTEN, SALL4, SKP2, SOHLH1, SOHLH2, SPO11, TGFBR3, WNT4
Column: supp_dmv036_dmv036supp.docx-3-MSH4
Caption: Supplementary Data

Genes (30): AMH, AMHR2, CDKN1B, CITED2, DMC1, FIGLA, FOXO1, FOXO3, FSHR, GDF9, GPR3, INHBA, KITLG, LHX8, MSH5, NANOS1, NANOS2, NANOS3, NOBOX, NOG, NR5A1, POLG, POU5F1, PTEN, SALL4, SOHLH1, SOHLH2, SPO11, TGFBR3, WNT4
Column: supp_dmv036_dmv036supp.docx-3-MSH4_1
Caption: Supplementary Data

Paper: PMC4594617
